Source: Rummagene, which extracts columns of genes from supplementary tables. Genes are given as human symbols even where the study used another organism, and not in the table's order.

Genes (5): ATP5PF, F2, F3, F5, F7
Column: 1478-4491-11-30.nxml--Unnamed_0
Caption: than they did with other constructs. Therefore, our model showed good discriminant validity (Table **3**)  Discriminant validity: average variance extracted estimates (AVE) and squared interconstruct correlation estimates (SIC)AVESICF1F2F3F4F5F6F7

Paper: PMC3704923
